Paper: PMC12370121
Source: Rummagene, which extracts columns of genes from supplementary tables. Genes are given as human symbols even where the study used another organism, and not in the table's order.

Column: pone.0329101.s001.pdf-0-Risk_gene
Genes (25): ANTXR2, C1QBP, CLYBL, COG6, FADS2, IFNGR2, IL1RN, IL20RB, IRF4, IRF8, PLGRKT, POU3F1, PPIL4, PRKCQ, PTPN2, RASGRP1, RBPJ, RUNX1, SIGLEC6, SPRED2, SWAP70, SYNGR1, TLE3, TNFRSF11A, TPD52

Column: pone.0329101.s001.pdf-1-Risk_gene
Genes (21): AIRE, ANKRD55, ARID5B, BACH2, C1QBP, CD2, CDK2, DDX6, DNASE1L3, FADS3, FLT1, GNG4, IFNGR2, JAZF1, POU3F1, SFTPD, STAT4, TNFAIP3, TNFSF15, TSPAN32, ZNF438

Column: pone.0329101.s001.pdf-2-Risk_gene
Genes (25): ACOXL, ANKRD55, BAD, BLTP1, CASP8, CDK2, CSF2, GRHL2, IKZF1, IL2RA, IQGAP1, IRF4, JAZF1, NRSN1, PTPN2, RASGRP1, RTKN2, RUNX1, SPRED2, TAGAP, TNFAIP3, TNFSF15, TNFSF4, TXNDC11, WDFY4

Column: pone.0329101.s001.pdf-3-Risk_gene
Genes (22): BAD, BLK, CCR6, CD2, CD40, CDK2, DDX6, DLGAP1, FADS1, FAM193A, FLT3, GSDMB, HAPLN4, IL12RB2, IRAK1, LEF1, PRKCQ, PTGER4, TNFSF4, TPCN2, TPRA1, TXNDC11

Column: pone.0329101.s001.pdf-4-Risk_gene
Genes (21): CD244, CDK6, CEP57, EOMES, GATA3, GFI1, HIVEP3, IL1RN, IRF5, MACIR, MMEL1, PLCL2, PRKCH, REL, SMC1B, TLR8, TNFSF15, TXNDC11, TYK2, ZFP36L1, ZNF689

Column: pone.0329101.s001.pdf-5-Risk_gene
Genes (25): ANXA3, ARHGAP26, BLK, CCL21, CCR6, CD226, CSF2, CTLA4, DAP, FCRL3, GSDMB, IL2RA, KMT2B, MACIR, MMEL1, MTF1, PLD4, PRTN3, PTPN2, PTPN22, PTPRC, RTKN2, TAGAP, TEC, WDFY4

Column: pone.0329101.s001.pdf-6-Risk_gene
Genes (24): AIRE, CASP8, CD28, CD40, ETV7, FCRL3, GATA3, GSDMB, IFNGR2, IL10, IL6R, IQGAP1, MACIR, MED1, MMEL1, PADI4, POLR1C, PSORS1C1, RAD51B, SPRED2, SYNGR1, TNFRSF9, TNFSF4, UBASH3A

Column: pone.0329101.s001.pdf-7-Risk_gene
Genes (22): AFF3, ARID5B, BATF, CCR6, CD226, CLNK, CUL5, GRHL2, IL10, IL6, ILF3, IRAK1, IRF8, PRKCB, PRKCH, REL, SCAF11, STAT4, TGFB1, TNIP1, ZNF438, ZNF689

Column: pone.0329101.s001.pdf-8-Risk_gene
Genes (22): AIRE, ARID5B, B3GNT2, CCL21, CCN4, CD2, CD83, CTLA4, CXCR5, DDX6, ETV7, FCGR3A, FOXO3, GATA3, IL1B, IL6, JARID2, KSR1, PSTPIP1, PTGS2, RBPJ, SLAMF6

Column: pone.0329101.s001.pdf-9-Risk_gene
Genes (19): AFF3, AIM2, ARID3A, CDK5RAP2, CRP, DPP4, GDF15, HLA-DRB1, IFI16, IL17A, IRF5, LBH, PSMB9, SLC11A1, SLC8A3, TBX3, TNFAIP3, TPD52, VSIG4

Column: pone.0329101.s003.pdf-0-Pasted; pone.0329101.s003.pdf-0-Symbol
Genes (53): ACOXL, AFF3, AIM2, ANKRD55, ANTXR2, ANXA3, ARHGAP26, B3GNT2, BLTP1, CASP8, CD2, CD244, CD28, CLNK, CRP, CSF2, CTLA4, DAP, DGUOK, DNASE1L3, DPP4, EOMES, FAM193A, FCGR3A, FCRL3, GFI1, HIVEP3, IFI16, IL12RB2, IL1RN, IL20RB, IL6R, LBH, LEF1, MACIR, MTF1, PCBP1, POU3F1, PTGER4, PTGS2, PTPN22, RBPJ, REL, SLAMF6, SPRED2, STAT4, TEC, TNFRSF9, TNFSF4, TNIP1, TP63, TPRA1, TPRG1

Column: pone.0329101.s003.pdf-1-IRF4; pone.0329101.s003.pdf-1-IRF4_1
Genes (58): AKAP11, ARID5B, ASCC1, BACH2, BAD, BLK, CCL21, CCN4, CCR6, CD83, CDK2, CDK5RAP2, CDK6, CEP57, CLYBL, COG6, CUL5, CXCR5, DDX6, ETV7, FADS1, FADS2, FADS3, FLT3, FOXO3, GATA3, GRHL2, GTF2IRD1, HOXA1, IKZF1, IL2RA, IRF5, JARID2, JAZF1, NCF1, NRSN1, PLGRKT, POLR1C, PPIL4, PRKCH, PRKCQ, RAD51B, RTKN2, SCAF11, SFTPD, SKAP2, SLC8A3, SPDYE3, SWAP70, TAGAP, TBX3, TNFAIP3, TPCN2, TPD52, TSPAN32, WDFY4, ZFP36L1, ZNF438

Column: pone.0329101.s003.pdf-2-BATF
Genes (47): AIRE, ARID3A, C1QBP, CD226, CD40, CSF2RB, DLGAP1, FLT1, GNG4, GPR174, GSDMB, HAPLN4, HLA-DRB1, IFNGR2, IL10, IL17A, IL6, ILF3, IQGAP1, IRAK1, IRF8, KMT2B, KSR1, MED1, PLD4, PRKCB, PRTN3, PSMB9, PSTPIP1, PTPN2, RASGRP1, RUNX1, SIGLEC6, SMC1B, SYNGR1, TGFB1, TLE3, TLR8, TNFAIP3, TNFRSF11A, TXNDC11, TYK2, UBASH3A, UBE2L3, VSIG4, YDJC, ZNF689

Column: pone.0329101.s003.pdf-2-BATF_1
Genes (38): AIRE, ARID3A, C1QBP, CD226, CD40, CSF2RB, DLGAP1, GPR174, GSDMB, HAPLN4, ILF3, IQGAP1, IRAK1, IRF8, KMT2B, KSR1, MED1, PLD4, PRKCB, PSTPIP1, PTPN2, RASGRP1, RUNX1, SIGLEC6, SMC1B, SYNGR1, TGFB1, TLE3, TLR8, TNFRSF11A, TXNDC11, TYK2, UBASH3A, UBE2L3, VSIG4, XK, YDJC, ZNF689

Column: pone.0329101.s005.pdf-0-Gene
Genes (30): A1CF, ACD, ACE, ACR, ACTB, ADA, ADA2, ADAM17, ADAM8, ADAMTS12, ADAMTS5, CAMLG, CASP1, CASP3, CCND1, CFTR, CHUK, CLCNKA, CRH, CXCR1, EDNRA, FABP2, FCGR1A, FCGR2B, FCGR2C, FCGR3A, FCGR3B, GABRA1, GLRA1, SERPINA1

Column: pone.0329101.s005.pdf-1-Gene
Genes (28): GP1BA, GSTA2, GSTM1, HRH2, HSD11B2, HSD3B1, HSPA5, IKBKB, IL1R1, KCNQ2, KCNQ3, LTA, MAPK1, MAPK3, MC2R, MYC, NEU1, NFKB1, NFKB2, NFKBIA, NOS2, NR0B1, NR1I2, NR3C1, PCNA, PDPK1, PLA2G1B, PLA2G4A

Column: pone.0329101.s005.pdf-2-Gene
Genes (28): ACOXL, AFF3, AIM2, PPARA, PPARD, PPIA, PPIF, PPP3R2, PRDX6, PRTN3, PTGDR2, PTGER1, PTGES3, PTGS1, PTGS2, PTK2B, RAC1, RPS6KA3, RXRA, S100A7, SCN10A, SLC7A11, THBD, TLR9, TNFAIP3, TNFAIP6, TRPV1, UGT1A9

Column: pone.0329101.s005.pdf-3-Gene
Genes (27): AIRE, ANKRD55, ANTXR2, ANXA3, ARHGAP26, ARID3A, ARID5B, B3GNT2, BACH2, BAD, BATF, BLK, C1QBP, CASP8, CCL21, CCN4, CCR6, CD2, CD226, CD244, CD28, CD40, CD83, CDK2, CDK5RAP2, CDK6, CEP57

Column: pone.0329101.s005.pdf-4-Gene
Genes (23): CLNK, CLYBL, COG6, CRP, CSF2, CTLA4, CUL5, CXCR5, DAP, DDX6, DLGAP1, DNASE1L3, DPP4, EOMES, ETV7, FADS1, FADS2, FADS3, FAM193A, FCGR3A, FCRL3, FLT1, FOXO3

Column: pone.0329101.s005.pdf-5-Gene
Genes (27): GATA3, GFI1, GNG4, GRHL2, GSDMB, HAPLN4, HIVEP3, HLA-DRB1, IFI16, IFNGR2, IKZF1, IL10, IL12RB2, IL17A, IL1B, IL1RN, IL20RB, IL2RA, IL6, IL6R, ILF3, IQGAP1, IRAK1, IRF4, IRF5, IRF8, JARID2

Column: pone.0329101.s005.pdf-6-Gene
Genes (21): BLTP1, GDF15, JAZF1, KMT2B, KSR1, LBH, LEF1, MACIR, MED1, MMEL1, MTF1, NRSN1, PADI4, PLCL2, PLD4, PLGRKT, POLR1C, POU3F1, PPIL4, PSMB9, SLC11A1

Column: pone.0329101.s005.pdf-7-Gene
Genes (26): PRKCB, PRKCH, PRKCQ, PSORS1C1, PSTPIP1, PTGER4, PTGS2, PTPN2, PTPN22, PTPRC, RAD51B, RASGRP1, RBPJ, REL, RTKN2, RUNX1, SCAF11, SFTPD, SIGLEC6, SLAMF6, SLC8A3, SMC1B, SPRED2, STAT4, SWAP70, SYNGR1

Column: pone.0329101.s005.pdf-8-Gene
Genes (25): ACAT1, TAGAP, TBX3, TEC, TGFB1, TLE3, TLR8, TNFAIP3, TNFRSF1A, TNFRSF9, TNFSF15, TNFSF4, TNIP1, TPCN2, TPD52, TPRA1, TSPAN32, TXNDC11, TYK2, UBASH3A, VSIG4, WDFY4, ZFP36L1, ZNF438, ZNF689

Column: pone.0329101.s005.pdf-9-Gene
Genes (30): ACE2, ACHE, ADAMTS7, ADM, ADORA2A, AFP, AHR, AKR1B1, AKR1B10, AKR1C1, ALOX5, ANXA1, ATIC, ATP4A, BCL2, C1QA, CA2, CA3, CDH11, DHFR, DHODH, FCGR2A, FKBP1A, HMGB1, PPARG, SGCA, TNF, TNFSF11, TP53, TYMS

Column: pone.0329101.s005.pdf-10-Gene
Genes (19): AGA, AICDA, AIF1, AIRE, AKR1D1, ALKBH5, AMELX, AMH, AMPD1, ANGPTL4, ANO1, ANPEP, APC, APOH, APP, ATG16L1, BTG3, NOVA2, RNPEP

Column: pone.0329101.s005.pdf-11-Gene
Genes (20): ACSBG1, B3GNT2, BCR, BECN1, BGN, BMP2, BMP7, BRAF, BTK, CAD, CAPG, CARF, CAT, CD276, CXCL13, MACIR, MUC16, NUP214, TNFRSF17, TNFSF13B

Column: pone.0329101.s005.pdf-12-Gene
Genes (29): AGBL2, AGBL3, CCL11, CCL18, CCL19, CCL2, CCL21, CCL3, CCL4, CCL5, CCL7, CCN1, CCN2, CCN3, CCN4, CCR2, CCR4, CCR5, CCR6, CD14, CD163, CD19, CD1B, CD1D, CD200, CD24, DPP4, FLT3, ITGB2

Column: pone.0329101.s005.pdf-13-Gene
Genes (29): CD27, CD28, CD34, CD38, CD4, CD40, CD40LG, CD44, CD46, CD47, CD5, CD55, CD59, CD68, CD69, CD72, CD74, CD80, CD83, CD84, CD86, CDA, CEBPD, CEL, CGA, CHI3L1, CIC, PSTPIP1, TNFRSF8

Column: pone.0329101.s005.pdf-14-Gene
Genes (26): ARCN1, CCN2, CIRBP, CIZ1, CLEC1B, CLU, CMTM1, CMTM2, CMTM3, CMTM6, CNR2, CNTF, COG6, COMP, CORO1A, CPA1, CPM, CR1, CRP, CSF1, CTHRC1, CTLA4, MT-CO2, PLEKHO1, SS18L1, VSIG4

Column: pone.0329101.s005.pdf-15-Gene
Genes (27): AATF, CCN1, CLEC4A, CTRL, CTSS, CX3CL1, CX3CR1, CXCL10, CXCL11, CXCL12, CXCL13, CXCL8, CXCR2, CXCR3, CXCR4, CXCR5, CYP3A4, CYP3A5, DBP, DDT, DES, DHCR7, DICER1, DMD, DNASE2, HLA-DMA, TYROBP

Column: pone.0329101.s005.pdf-16-Gene
Genes (25): CSF1R, DOCK2, DR1, EDNRA, EGF, ELMO1, ENG, ENO1, ENTPD1, ERAS, ESR1, FADD, FANCC, FAP, FCN1, FCRL5, FGF12, FGF2, FGF21, FGFR1, FGL2, FKBP2, KCNIP3, MMRN1, TNFRSF25

Column: pone.0329101.s005.pdf-17-Gene
Genes (29): BLTP1, CSF2, CSF3, FOXO1, FOXO3, FOXO4, FPGS, FSTL1, FTO, FURIN, G0S2, G3BP1, GAD1, GAK, GAPDH, GCA, GCFC2, GDF11, GDF15, GGH, GLS, GNG13, GYPA, GYPC, PPP1R15A, RAPGEF5, SLC2A3, TNFRSF18, TNFSF18

Column: pone.0329101.s005.pdf-18-Gene
Genes (22): BCL2A1, FUT1, GPI, GPX1, GSDMB, GSN, GSS, GTF2I, GZMB, H2AX, HBD, HFE, HGF, HIF1A, HLA-A, HPSE, HSPA1A, HSPD1, ICAM1, ICOS, KDM5D, SERPINH1

Column: pone.0329101.s005.pdf-19-Gene
Genes (27): ICOSLG, ID1, IDO1, IDO2, IFI16, IFI44L, IFNL1, IGF1, IGFBP3, IL10, IL11, IL13, IL15, IL16, IL17A, IL17F, IL17RA, IL18, IL18BP, IL2, IL20RB, IL21, IL22, IL23R, IL25, IL26, IL27

Column: pone.0329101.s005.pdf-20-Gene
Genes (27): CEMIP, CXCL8, FOXP3, IL32, IL33, IL34, IL37, IL4, IL4R, IL5, IL6, IL6R, IL7, IL7R, INA, IRAK1, IRF5, ITGA4, ITGAM, ITGB2, ITIH3, ITPA, JAK1, JAK2, JAK3, KDR, KLHL27

Column: pone.0329101.s005.pdf-21-Gene
Genes (24): CCL2, COG2, KRAS, LBP, LCN2, LIF, LOX, LPA, LRG1, LRRC31, LRRK2, LTB, LY96, MAF, MAGEB2, MAPT, MASP2, MBL2, MBP, MCIDAS, OLR1, PSIP1, SGSM3, ZC3H12A

Column: pone.0329101.s005.pdf-23-Gene
Genes (17): CYREN, MLKL, MLN, MMP1, MMP2, MMP3, MMP8, MMP9, MPO, MSC, MTHFD1, MTHFR, MTMR3, MTRR, MTX1, NR3C2, S100A9

Column: pone.0329101.s005.pdf-24-Gene
Genes (24): BAMBI, KIR3DL1, KLRK1, MUC7, MZB1, NAMPT, NAT2, NCF1, NFKBIE, NGF, NHS, NLRP3, NPY, NTM, NUCB2, OLIG3, OMP, OSM, PADI2, PLXNA2, RTEL1, SLC12A3, SPP1, TNFRSF11B

Column: pone.0329101.s005.pdf-25-Gene
Genes (21): CD274, PADI4, PAH, PDCD1LG2, PDCD5, PDIA3, PDPN, PF4, PGD, PGF, PGLYRP1, PIP, PML, PON1, PPARA, PPM1A, PRF1, PRKCH, PRL, SERPINB2, SERPINE1

Column: pone.0329101.s005.pdf-26-Gene
Genes (24): AHCY, BBC3, MBTPS1, PIPOX, PTH, PTPN2, PTPN22, PTPRC, PTX3, RASL12, RBP4, RFC1, RIPK1, RNPC3, ROS1, RTCA, S100A11, S100A12, S100A4, S100A8, S100A9, TNFRSF11A, TNFSF11, ZHX2

Column: pone.0329101.s005.pdf-27-Gene
Genes (25): CXCL12, KITLG, SCD, SDC1, SGMS2, SHBG, SHFL, SHMT1, SIGIRR, SLA, SLC11A1, SLC19A1, SLC2A3, SLC7A5, SNX9, SOAT1, SOST, SPR, SQSTM1, SRR, STAT1, STAT3, STAT4, SYNGR1, UCN2

Column: pone.0329101.s005.pdf-28-Gene
Genes (27): ADAM17, HAVCR2, TAS2R10, TAS2R13, TAS2R14, TAS2R19, TAS2R20, TAS2R43, TAS2R45, TAS2R46, TAT, TAX1BP3, TBX3, TEK, TFPI, TGFBR2, THBS1, TIA1, TIE1, TIMM23, TIMP1, TLR10, TLR2, TLR3, TLR4, TLR5, TNFRSF13B

Column: pone.0329101.s005.pdf-29-Gene
Genes (25): THBS1, TLR7, TNC, TNFAIP3, TNFRSF11B, TNFRSF1A, TNFRSF1B, TNFSF10, TNFSF11, TNIP1, TPO, TRAF1, TRAF6, TREM1, TSLP, TSPAN33, TSPO, TST, TTR, TXN, TYRP1, VCAM1, VDR, VEGFA, VEGFC

Column: pone.0329101.s005.pdf-30-Gene
Genes (8): FLT1, VIP, VWF, WNT5A, XDH, YTHDF2, YY1, ZAP70
